Paper: PMC11311582
Source: Rummagene, which extracts columns of genes from supplementary tables. Genes are given as human symbols even where the study used another organism, and not in the table's order.

Column: cells-13-01249.nxml-Table_1-Protein
Genes (6): INPP5D, ITK, BTK, KSR1, PTPN11, RAF1
